Source: Rummagene, which extracts columns of genes from supplementary tables. Genes are given as human symbols even where the study used another organism, and not in the table's order.

Genes (17): ACMSD BST1 CCDC62 FAM47E FGF20 GAK GPNMB HLA-DRB5 LRRK2 MAPT MCCC1 NMD3 RIT2 SETD1A SNCA SREBF1 STK39
Column: v1.xml-Table_2-Locus

Genes (5): CCDC62 GAK MAPT SNCA SREBF1
Column: v1.xml-Table_3-Locus

Genes (6): CCDC62 FAM47E GPNMB MAPT MCCC1 SETD1A
Column: v1.xml-Table_4-Locus

Paper: PMC4039209
